Paper: PMC7160865
Source: Rummagene, which extracts columns of genes from supplementary tables. Genes are given as human symbols even where the study used another organism, and not in the table's order.

Column: fgene-11-00347.nxml--Gene
Caption: need to be identified for use in the prognosis and treatment of cervical cancer. **Table 3**  The summary of the potential methylation therapyDAPK1BRCA1MGMTFANCFLimD1 and P16STK31TSGp16INK4A
Genes (10): CADM1, DAPK1, DDX53, LMX1A, PAX1, RAPGEF1, SOX1, SOX11, STK31, TAFA4

Column: fgene-11-00347.nxml--Diagnosis_method
Caption: need to be identified for use in the prognosis and treatment of cervical cancer. **Table 3**  The summary of the potential methylation therapyDAPK1BRCA1MGMTFANCFLimD1 and P16STK31TSGp16INK4A
Genes (7): CADM1, DAPK1, LMX1A, PAX1, SIM1, SOX1, ZNF582

Column: fgene-11-00347.nxml--Related_gene
Caption: need to be identified for use in the prognosis and treatment of cervical cancer. **Table 3**  The summary of the potential methylation therapyDAPK1BRCA1MGMTFANCFLimD1 and P16STK31TSGp16INK4A
Genes (5): BRCA1, DAPK1, FANCF, MGMT, STK31
